Paper: PMC10314028
Gene lists read by software from the paper's tables and supplementary files (Rummagene). Names were converted to human gene symbols, whatever the organism studied; row order is not kept.

Column: ard-2022-223697supp001.xlsx-SUPP_T4-Unnamed_4
Genes (10): BCL2L11, CCR3, CPLX1, CTLA4, IL12B, IRF1, P4HA2, PLG, PTK2B, TSLP

Column: ard-2022-223697supp001.xlsx-SUPP_T5-Unnamed_4
Genes (11): BCL2L11, CCR3, CPLX1, CTLA4, IFNGR1, IL10, IL12B, IRF1, P4HA2, PTK2B, TSLP

Column: ard-2022-223697supp001.xlsx-SUPP_T7-Unnamed_4
Genes (111): ABCB1, ACSL6, ADO, AGAP1, ALDH1A1, APBA2, AUTS2, BCL11A, BCL2L11, C1QA, C1QB, C3AR1, CACNA2D3, CALHM6, CAMTA1, CCR1, CCR2, CCR3, CCR5, CCR9, CCRL2, CDC42SE2, CFH, CHRNA2, COLQ, CPVL, CRIPTO, CSF1R, CTLA4, CTNNA1, CTSL, CXCR6, CYP2E1, CYP2S1, CYP4F22, CYTH3, DGKQ, DPP4, EGR2, ELOVL4, EPB41L3, EPHX2, ETS2, FCMR, FNIP1, FYCO1, GAK, GET1, GZMK, HINT1, HMGN1, IDUA, IFNGR1, IL10, IL15, IL19, IL23R, IL24, IL5, IL7R, IRF1, KCNMA1, KDSR, KLRB1, LAP3, LARGE1, LCA5L, LGALS3BP, LTK, LYRM7, LZTFL1, MIER1, MS4A14, MS4A7, MTSS1, MYL5, MYOF, NCALD, NSMCE1, P4HA2, PCGF3, PDE7B, PEA15, PTK2B, RAD50, RAPGEF6, RIGI, RNF145, RORA, RORC, RTKN2, SACM1L, SLAMF1, SLC22A4, SLC22A5, SLC35D1, SLC49A3, SMAD3, STAT1, SYTL2, TCN2, TENT5A, TMEM175, TNFRSF8, TRANK1, TRIM35, TSPAN2, UVSSA, VAMP5, WARS1, XCR1

Column: ard-2022-223697supp001.xlsx-SUPP_T9-Unnamed_1
Genes (30): ABCB1, ADRA1B, C1QA, CACNA2D3, CCR2, CCR5, CCR9, CHRNA2, CSF2, CTLA4, CTSL, CYP2E1, DPP4, ELOVL4, GAK, IDUA, IFNGR1, IL12B, IL13, IL4, IL5, KCNMA1, LTK, MAP3K4, PLG, PTK2B, SLC22A4, TNFAIP3, TNFRSF8, TSLP
